Source: Rummagene, which extracts columns of genes from supplementary tables. Genes are given as human symbols even where the study used another organism, and not in the table's order.

Genes (23): ATM BCL2L1 CD164 CHEK2 DLK1 ENPP6 GATA2 GSDMC HLA-C ITPR2 JAK2 MSI2 PARP1 PURB RUNX1 SENP7 SETBP1 STN1 TCL1A TERT TET2 TSC22D2 ZNF318
Column: v319.xml-Table_1-Nearest_gene

Genes (26): ABCC5 ATM BCL2L1 CD164 CHEK2 FLT3 GATA2 GSDMC ITPR2 JAK2 MSI2 MYB PARP1 PURB RABIF SENP7 SEPTIN3 SETBP1 STN1 TCL1A TERT TET2 THRB TP53 TSC22D2 ZNF318
Column: v319.xml-Table_2-Nearest_gene

Genes (6): ATM CHEK2 GATA2 JAK2 RUNX1 TERT
Column: v319.xml-Table_3-Gene

Paper: PMC11103258
